Gene lists read by software from the paper's tables and supplementary files (Rummagene). Names were converted to human gene symbols, whatever the organism studied; row order is not kept.

Genes (48): AR, ESR1, ESR2, ESRRA, ESRRB, ESRRG, HNF4A, HNF4G, NR0B1, NR0B2, NR1D1, NR1D2, NR1H2, NR1H3, NR1H4, NR1I2, NR1I3, NR2C1, NR2C2, NR2E1, NR2E3, NR2F1, NR2F2, NR2F6, NR3C1, NR3C2, NR4A1, NR4A2, NR4A3, NR5A1, NR5A2, NR6A1, PGR, PPARA, PPARD, PPARG, RARA, RARB, RARG, RORA, RORB, RORC, RXRA, RXRB, RXRG, THRA, THRB, VDR
Column: pone.0302451.s002.xlsx-Sheet1-Unnamed_1; pone.0302451.s004.xlsx-Supplemntale_Table1-S3_Table

Paper: PMC11226009
